Paper: PMC12081863 (part 1 of 2)
Gene lists read by software from the paper's tables and supplementary files (Rummagene). Names were converted to human gene symbols, whatever the organism studied; row order is not kept.

Column: 41598_2025_1459_MOESM2_ESM.xlsx-volcano-explant
Genes (999): AATF ABCA3 ABCA9 ABCC8 ABHD17C ACKR3 ACOT12 ACTB ADAMTS1 ADAMTS4 ADAR ADCK2 ADCYAP1 ADH1C ADH7 ADIG ADRA1B AEBP1 AGA AGER AGMO AGPS AGR2 AHR AJAP1 AKIRIN1 ALDH1A1 ALDH1B1 ALDH3B1 ALDH3B2 ALOX12 ALPL AMELY AMY1A AMY1B ANKMY2 ANKRD40 ANKRD44 ANKRD50 ANO3 ANTXRL ANXA11 ANXA6 AOC3 AP1S1 AP5Z1 APCDD1 APOA1 APOBEC3A APOBEC3C APOBEC4 APOBR APOC1 APOC2 APPBP2 AQP1 ARAF ARF4 ARGLU1 ARHGAP18 ARHGDIA ARID5B ARPC1A ARSI AS3MT ASB13 ASB4 ASF1A ATG2B ATOX1 ATP1B2 ATP6V0A4 ATP6V1B1 AUTS2 AZGP1 B3GALT5 B3GALT9 B3GNT2 B4GALNT4 BATF2 BBOF1 BBOX1 BCDIN3D BCKDHA BCL11A BCL2L2-PABPN1 BCL9 BGN BHLHA15 BHLHE41 BHMT2 BIRC7 BLTP3A BMI1 BNIP3L BORA BSX BTC BUD13 C10orf53 C17orf78 C19orf38 C19orf67 C19orf81 C19orf85 C1QA C1orf116 C1orf141 C1orf146 C1orf167 C2 C20orf173 C21orf58 C2orf66 C3orf38 C5orf15 C6 C7orf57 CA12 CA4 CAAP1 CAMP CAPN12 CAPN5 CAPS CARD18 CASKIN1 CASQ1 CCDC124 CCDC148 CCDC152 CCDC170 CCDC187 CCDC191 CCDC39 CCDC6 CCDC85B CCL13 CCRL2 CCT7 CD200R1L CD209 CD300E CD3E CD5 CDC20B CDC42EP2 CDCA5 CDH11 CDH5 CDK15 CEACAM6 CEMP1 CEP97 CFAP206 CFAP210 CFAP263 CHD4 CHI3L2 CHRAC1 CHRNA4 CHRNA9 CHRNB3 CIMIP6 CIMIP7 CIPC CLCNKA CLDN16 CLDN18 CLDN5 CLDN8 CLEC11A CLEC4M CLIC4 CLIC5 CLIP3 CLMP CLTA CLXN CNGA3 CNGA4 CNGB3 CNIH2 CNOT11 CNOT6L CNTN3 COA7 COL24A1 COL4A1 COL5A2 COL5A3 COMP COTL1 COX4I2 COX7A1 COXFA4L2 CPA3 CPAP CPE CPOX CPXM2 CRACDL CRHR1 CRISPLD1 CRYBA2 CSAG3 CST3 CT45A8 CT45A9 CTNNA3 CTNNBL1 CTR9 CUBN CWC22 CWC27 CXCL11 CXCL6 CXCL9 CXXC4 CYB5D1 CYGB CYP1B1 CYP2W1 CYP3A4 CYP4F3 CYP4X1 CYP4Z1 CYP51A1 DCAF8L2 DCDC1 DCPS DCST1 DCT DCUN1D3 DDX3X DDX3Y DEFB135 DEK DEPDC5 DEPDC7 DEPTOR DHTKD1 DHX40 DIAPH1 DNAAF5 DNAH2 DNAH3 DNAJB1 DNAJB4 DNAJC6 DNTTIP1 DOC2B DPP4 DRC10 DSCC1 DTHD1 DTX3L DTX4 DUSP26 DUSP3 DUSP4 DUSP5 DUX4 DYNLT5 DZIP1L DZIP3 E2F8 EAF1 ECT2L EDEM2 EEF2 EEF2K EFCAB10 EGR3 EHF EHHADH EI24 EIF1AY EIF3A ELF1 ELK3 ELMOD1 EMB EMP3 ENKUR ENTPD2 ENTPD7 EPAS1 EPB42 EPHA2 EPN3 EPS8L3 EQTN EREG ERLIN1 ERVW-1 ETDC ETS2 EVI2B EYA1 F11 F11R F2R F2RL3 FAM117A FAM161B FAM174C FAM20B FAM20C FAM216B FAM217A FAM217B FAM220A FAM236D FAM3D FAM53C FAT2 FBXO34 FCHO2 FCN3 FEN1 FER1L6 FFAR3 FGF10 FGF7 FGL2 FHL3 FIBCD1 FLACC1 FLNA FMO2 FMO4 FOXA1 FOXS1 FRMPD2 FRMPD4 FSCN1 FSIP1 FSTL1 FUT6 FXYD6-FXYD2 GABBR2 GABRB3 GABRG3 GABRP GAGE12F GALM GALNT7 GAN GATAD1 GATAD2B GATM GBP2 GBP4 GBP6 GBX1 GCLM GDPD4 GFRA3 GGTLC1 GIPR GJA10 GJB7 GKN2 GLRA3 GLYATL1 GNA14 GNAL GNG12 GOLGA6D GOLGA6L7 GOLGA8G GOLGA8J GOLGA8O GOLGA8Q GOLGA8T GP1BB GPAM GPATCH3 GPR142 GPR157 GPR25 GPR39 GPR45 GPX7 GRHL1 GRIA2 GRIFIN GRIN2B GRN GSR GUCY2F GYPC GZMB GZMH H2AC15 H2AC4 H3-4 H3C12 HADHB HBA2 HBG1 HCAR1 HCRT HELT HEPACAM2 HGSNAT HILPDA HIP1 HK3 HLA-B HLA-G HMGCL HNF4G HNRNPUL2 HOOK1 HOOK3 HOXA5 HPF1 HSPA12B HSPB1 HSPE1-MOB4 HTR3C HUS1B HYAL4 ICMT IDO1 IFFO2 IFI27 IL11 IL32 IL36R IL36RN IL5 ILF2 ILRUN INHA IQUB IRF4 ITGA2 ITGAV ITGB6 ITLN2 ITM2C JAG1 JCAD JCHAIN JMY JPT2 JUND KCND2 KCNH8 KCNJ16 KCNK2 KCNN2 KCNQ1 KDF1 KDM5D KDR KHDC4 KIAA2012 KIF19 KIR3DL1 KISS1R KLF13 KLF15 KLF16 KLHL4 KLHL41 KLK7 KMT5A KRT20 KRT39 KRT5 KRTAP1-4 KRTAP10-2 KRTAP3-3 KRTAP5-11 L3MBTL1 LAMC3 LATS2 LBR LCN1 LDHC LEKR1 LENEP LGI2 LGI3 LGR5 LGSN LHFPL4 LIF LIPA LMAN2 LMNTD1 LMOD1 LMX1B LOC102723475 LOC107983987 LRCH2 LRG1 LRRC32 LRRC4 LRRC7 LRRC9 LRRIQ1 LY75-CD302 LYZL6 LZTFL1 MACO1 MAGEA2B MAGEA8 MAGEC1 MAL MAML1 MAML2 MAN2B1 MAP1A MAP1B MAP1S MAP3K11 MAP9 MARCOL MASP2 MAT2A MCMDC2 MDH1B MED16 MED18 MED27 METTL27 MGAT3 MICOS10-NBL1 MIF MIS18A MKRN2 MKX MMP13 MMP15 MMP25 MMRN1 MN1 MOBP MOGAT2 MPZL3 MROH2B MRPS9 MS4A2 MS4A8 MSI1 MSLN MT-ATP6 MT-CO1 MT-CO2 MT-CO3 MT-CYB MT-ND1 MT-ND2 MT-ND3 MT-ND4 MT-ND6 MT1H MT2A MTCL2 MTFP1 MUC5B MUC7 MYBPC2 MYCBPAP NAB1 NAMPT NANOS3 NAPSA NAT8 NCKAP5 NCLN NCOA6 NCS1 NEK4 NELFB NEXMIF NGEF NICOL1 NID1 NIPSNAP3A NKG7 NKX3-1 NKX6-2 NLGN4Y NMBR NME7 NME9 NOC4L NOMO1 NOP14 NOS2 NPAS4 NPFF NPR1 NPS NR1H3 NRGN NRROS NRXN1 NSUN7 NUFIP2 NUP210 NUP43 NWD1 NYNRIN OAF OCSTAMP ODAD4 OGT OLIG1 OPCML OR1E2 OR1J2 OR1L1 OR2AG2 OR2T4 OR4C6 OR4F15 OR6C4 OR8H1 OSBP OSM OTOL1 OTOR OTUD3 OTX1 OXCT1 PA2G4 PADI1 PADI2 PAGE2 PALM PAPPA2 PARP4 PCDHA12 PCDHB15 PCIF1 PCMTD2 PCSK1N PCYOX1 PCYT1B PDC PDCD1 PDE12 PDZD8 PEBP1 PECAM1 PEPD PER2 PES1 PEX11B PEX6 PF4 PGLYRP4 PHEX PHGR1 PHYHIPL PIGR PIK3C2G PKD2 PLAAT4 PLEK2 PLEKHA4 PLEKHA6 PLEKHG7 PLEKHH1 PLEKHH2 PLEKHO2 PLS1 PLTP PLVAP PNMA2 PNMA8A PNN POFUT1 POP1 POPDC3 POU2AF1 PPIAL4E PPP1CA PPP1R14B PPP2CA PPP2CB PPP3R1 PPTC7 PRAP1 PRDX1 PRELID3B PRF1 PRM2 PROM2 PROS1 PROX2 PRPF19 PRPF8 PRRT3 PRSS23 PRSS3 PRSS37 PRSS54 PRX PSCA PSMB10 PSMB3 PTH1R PTPRT PUM3 PYGO2 PZP QRFPR RAB2B RAB8A RAMP2 RAMP3 RANBP10 RARRES1 RASA3 RASIP1 RASL11B RBAK RBM20 RBM24 RCN3 RDH10 RECQL REEP6 REXO4 RGS18 RGS7BP RIMBP2 RIMS1 RND2 RNF11 RNF144A RNF180 RNF183 RNF2 RNF207 RNF224 RNF225 RP1 RPA2 RPL13A RPL18A RPLP2 RPN2 RPS3A RPS4Y1 RPS8 RSPH10B2 RSPH4A RTKN2 S100A14 SAGE1 SALL4 SAMTOR SART1 SASS6 SAXO2 SCAMP5 SCARA5 SCG2 SCGB1D1 SCN8A SCTR SCUBE1 SCYGR1 SDHA SDK2 SEBOX SEC61A1 SECISBP2L SELENOP SEMA3A SEMA3C SEMA6B SERPINB2 SERPINB5 SF3A1 SF3B4 SFRP1 SGK2 SH3GL2 SH3PXD2B SHISA9 SIGLEC6 SIK1 SIK2 SIL1 SIX4 SKAP2 SLAMF8 SLC12A1 SLC12A5 SLC15A2 SLC18A2 SLC22A4 SLC23A1 SLC25A12 SLC27A4 SLC34A2 SLC34A3 SLC35F6 SLC35G6 SLC39A6 SLC6A2 SLC6A4 SLC6A8 SLC7A1 SLC7A14 SLC9A1 SLC9A2 SLC9A3 SLC9C1 SLC9C2 SLIT1 SMARCB1 SMIM13 SMIM14 SMIM15 SMIM34 SMIM38 SMO SMS SND1 SOAT1 SORD SP6 SPACA5B SPATA18 SPATA2L SPATA46 SPDYE2 SPSB1 SREK1IP1 SRM SSU72L4 SSU72L6 ST14 STAB2 STUB1 STUM SULT1B1 SULT1E1 SUPV3L1 SUSD6 SV2A SYDE1 SYNGAP1 SYPL2 SYT2 TAAR1 TAC1 TAF1B TAF9B TAS2R3 TAS2R5 TAX1BP3 TBC1D13 TBC1D28 TBC1D3K TBC1D9 TBL1Y TBX2 TBX21 TCEAL7 TCF15 TCP11X2 TCTN2 TDO2 TEAD4 TEDDM1 TEKT4 TEX44 TEX46 TEX52 TFAM TFAP2A TFAP2C TGFA THEM6 THRB TIGIT TIMP1 TLCD4 TMED7 TMEM114 TMEM154 TMEM17 TMEM187 TMEM204 TMEM210 TMEM212 TMEM213 TMEM63C TMEM87B TMPRSS11E TMT1B TMTC3 TMX1 TNFRSF1B TNFSF12-TNFSF13 TNNT1 TNP1 TNR TOB1 TOP2A TOX2 TP63 TPRG1L TRAM1 TRIB1 TRIM21 TRIM23 TRIM44 TRIM49 TRIM49D1 TRIM56 TRIM68 TRMT1L TRMT61A TRPV2 TSLIG3A TSNAX TSPAN19 TSPAN8 TSPY2 TSSC4 TSSK3 TTC23L TTLL9 TUBG1 TULP1 TWSG1 UBA6 UBLCP1 UBXN6 UGDH UGT1A6 UGT8 UPF2 UPK3B UQCC3 URB1 USP13 UTY VAMP4 VANGL2 VAT1L VAV3 VBP1 VCX3B VGLL1 VIPR1 VPS37D VPS4B VWA2 VWA3A WASF2 WBP11 WDR44 WDR46 WDR72 WDR75 WDR82 WNT7B XAGE1B XIRP1 XKRX XPO7 YTHDC2 ZC3H12C ZDHHC18 ZDHHC9 ZER1 ZFP2 ZFP42 ZFY ZMYND12 ZNF25 ZNF260 ZNF316 ZNF395 ZNF436 ZNF441 ZNF443 ZNF474 ZNF497 ZNF593 ZNF683 ZNF775 ZNF816-ZNF321P ZNF844 ZNF98

Column: 41598_2025_1459_MOESM2_ESM.xlsx-volcano-biopsy
Genes (920): A2ML1 A3GALT2 AADAT AARD ABCC8 ABL2 ACAD11 ACAP3 ACKR5 ACR ADAMTS1 ADAMTS14 ADAMTS16 ADAMTS4 ADAMTS7 ADAMTS9 ADAP2 ADAT3 ADCYAP1R1 ADGRF4 ADIRF ADORA3 ADSS2 AGBL2 AGER AGXT AKAP8L AKR1B1 ALDH1L2 ALG1L2 AMELX AMH AMHR2 ANAPC2 ANGPTL4 ANKK1 ANKLE1 ANKLE2 ANKRD1 ANKRD13B ANKRD18A ANKRD30BL ANKRD40 ANKRD61 ANO8 ANXA1 APOC3 ARHGAP40 ARHGDIB ARHGEF37 ARL8A ARMC12 ARX ASCL2 ASCL3 ASPNAT ATG4B ATG9B ATP2A1 ATP6V0A4 ATP6V1B2 AVP B3GAT2 B4GALNT2 BAMBI BCAM BCL2L15 BCL2L2-PABPN1 BDH2 BEST2 BEX5 BHLHE41 BHMT BHMT2 BIVM-ERCC5 BLCAP BLK BLMH BMP7 BOP1 BPIFA1 BPIFB1 BPIFB6 BRMS1L BTBD18 BTBD19 BUD13 C11orf91 C1QA C1QB C1QC C1QTNF4 C1QTNF8 C1QTNF9B C1orf174 C1orf216 C1orf50 C20orf144 C2orf15 C2orf66 C2orf80 C2orf92 C3AR1 CA6 CALHM6 CAMK4 CAPN11 CAPN13 CAPN5 CAPN8 CASC3 CATIP CBX8 CCDC146 CCDC152 CCDC17 CCDC171 CCDC180 CCDC188 CCDC40 CCDC6 CCN1 CCN4 CCNB2 CCND2 CCNP CCR2 CCR5 CD109 CD14 CD164L2 CD1B CD1C CD1E CD200R1 CD200R1L CD209 CD302 CD3D CD3E CD40LG CD74 CDC42BPG CDC73 CDH9 CDHR3 CDHR4 CEBPE CELA2A CELA3B CEND1 CENPH CES4A CFAP100 CFAP157 CFAP44 CFAP45 CFAP46 CFAP47 CFAP70 CFAP99 CFHR3 CHAD CHCHD2 CHRNB3 CHST13 CHSY1 CHUK CIAO3 CIRSR CKAP4 CLCA4 CLEC10A CLEC3A CLEC4C CLIC3 CLPSL2 CMC4 CMKLR1 CNDP1 CNTNAP1 COL16A1 COL21A1 COL4A1 COL5A3 COL7A1 CORO6 COX19 COX6B2 CPAP CPB1 CPLX1 CPVL CROCC2 CRY1 CRYGS CSAD CSDC2 CSF1R CSF3 CST3 CT45A10 CTAG1A CTHRC1 CTR9 CTSK CTTN CX3CL1 CX3CR1 CXCL9 CXCR2 CYB5D1 CYP24A1 CYP2B6 CYP2C8 CYP3A4 CYP4F8 CYS1 CYTH3 DBP DCANP1 DCST2 DDC DDIT4 DDRGK1 DDX11 DDX19A DDX20 DDX3Y DEFA4 DEFB119 DEFB131A DENR DEPDC7 DGKI DHX37 DKC1 DLEC1 DLG4 DNAAF1 DNAAF5 DNAI1 DNAI2 DNAJA1 DNAJC11 DNAJC9 DNALI1 DOC2A DPEP1 DPF1 DPYSL4 DRC1 DSG2 DUSP14 DUX4 DUXB DYNC1H1 DYNLT1 DYNLT2B DYNLT5 DZIP1L E2F4 E2F8 EEF2K EFCAB12 EHMT1 EIF2S3 ELN EML6 ENTPD2 EPHA6 EPHX3 EQTN EREG ERGIC1 ERICH3 ERICH6B ERN2 ERRFI1 ESYT2 ETDA EVI2A EXOSC10 EXOSC8 F13A1 FADS3 FAM170A FAM221B FAM227A FAM25C FAM3C FAM50A FBXL16 FBXO39 FBXO6 FBXW10 FBXW10B FBXW12 FBXW9 FCER1A FCGR3B FCN1 FCRL2 FCRL3 FEZF1 FKBP3 FLACC1 FLCN FOLR2 FOSB FOXK1 FOXN1 FOXO1 FOXS1 FRMPD1 FRMPD2 FSIP1 FUT2 FUT6 FUT7 FXYD1 FXYD6 FYB1 FZD2 FZD9 GABRE GABRR2 GADD45A GAGE12G GALNT12 GAN GAPT GAREM2 GATA4 GCKR GCNT7 GDI1 GDPD4 GFPT2 GFRA2 GGT7 GGTLC1 GID8 GIPR GK5 GLIPR1 GLT1D1 GNA11 GNA14 GNAZ GNL3 GNPAT GNRH1 GOLGA3 GOLGA6L7 GPC1 GPC2 GPI GPR141 GPR162 GPR17 GPR18 GPR25 GPR31 GPR34 GPT GPT2 GRM6 GRM7 GSDMC GSTM2 GTF3C3 GZMH H1-6 H2BC3 H4C16 HACD3 HARS2 HBEGF HCFC1R1 HCK HCST HDAC1 HDC HECW2 HELT HES1 HES7 HGD HHATL HHIPL2 HIC1 HIC2 HLA-DPA1 HLA-DQA1 HLA-DRA HLA-DRB1 HLA-G HMG20B HMSD HNRNPUL2 HPX HS6ST1 HSD11B2 HSF4 HSFX4 HSPA9 HTR3A ICAM4 IDUA IFIT2 IFITM1 IFNW1 IFRD1 IGF2 IGFALS IGFL4 IK IL11 IL17RB IL19 IL32 IL33R IL6 INHA INHBA INSL5 INTU IQCF3 IQCF6 IRF4 ITGA10 ITGAV ITGB1BP2 JAG1 KCNC1 KCNE1 KCNH3 KCNN1 KCP KCTD3 KCTD5 KCTD6 KDELR2 KDM5D KHDC4 KIF19 KIF7 KIFC2 KLF3 KLHL25 KLHL42 KLK12 KLK4 KLRB1 KLRG2 KMT5C KPNA3 KRT1 KRT13 KRT17 KRT27 KRTAP3-2 KRTAP5-1 KRTAP5-9 L1CAM L3HYPDH L3MBTL1 LAPTM4A LAPTM5 LCN10 LCN15 LCN2 LCN6 LCNL1 LDLRAD3 LECT2 LEMD3 LENG8 LETM1 LHX9 LIAT1 LIF LILRA1 LILRA2 LILRA4 LLGL1 LMAN1 LMNTD2 LOX LPAR5 LPCAT3 LRCH2 LRRC1 LRRC25 LRRC46 LRRC69 LRRC7 LRRC71 LRRC74B LRWD1 LSG1 LSP1 LST1 LTB LTF LXN LY6D LY6G5B LY6K LYVE1 MAFK MAK16 MAMDC4 MAML2 MAN2C1 MAPK11 MAPK15 MAT1A MAT2A MATCAP1 MCF2L MCOLN3 MED10 MEDAG MIOX MMACHC MMP13 MMP14 MMP19 MMP3 MNS1 MOB3B MPEG1 MPHOSPH10 MPP3 MRTO4 MS4A1 MS4A15 MS4A3 MS4A6A MS4A8 MSL3 MSMB MT-ATP6 MT-ATP8 MT-CYB MT-ND1 MT-ND2 MT-ND5 MT-ND6 MT1G MT1M MT1X MT2A MTBP MUC19 MUC5AC MUC5B MYBPH MYCBPAP MYCL MYL10 MYL7 MYO16 MYO5C MYZAP NAA25 NCF1 NCR3 NDC80 NDFIP1 NEUROG3 NFAM1 NIPAL4 NKAIN1 NKAIN4 NKG7 NKX2-8 NLRP12 NOL9 NOMO3 NPDC1 NPEPPS NPIPB6 NPIPB8 NR4A1 NRIP2 NSUN7 NT5DC3 NTRK2 NUDC OASL ODAD1 OLIG1 OPLAH OPRM1 OR13A1 OR2T12 OR2W3 OR51L1 OR51M1 OR7A17 OR8D4 OR8G5 OTUD3 OTUD6A OXA1L OXCT1 P2RX1 P2RX6 P2RY12 P3R3URF P4HA3 PABPC1L PACS1 PADI1 PAF1 PAFAH1B1 PAPPA PAQR8 PARP1 PARP4 PARVA PCDHGC4 PDCD1LG2 PDE6C PDK4 PDLIM1 PER2 PER3 PEX6 PGA4 PGA5 PIAS3 PIF1 PIK3R2 PILRA PKP1 PLA1A PLA2G12B PLA2G2D PLAC1 PLD4 PLIN5 PLK1 PLK2 PLXNA2 PLXNB3 POLG2 POLR1E POSTN POU2AF1 PPA1 PPM1G PPP1R10 PPP1R15A PPWD1 PRDM9 PRDX3 PRELID3A PRKG2 PRM3 PROM1 PRRT2 PRSS22 PRSS33 PRSS53 PSMB1 PSMD7 PTAFR PTGS2 PTX4 PXDN PYGB PYROXD2 PZP QPCTL QTRT1 RAB12 RAB27B RAB31 RABGGTB RABL2A RAD54B RARS1 RARS2 RASA3 RASL10A RBFA RBM17 RBMX2 REM2 RFPL4A RGCC RGS1 RGS20 RGS9BP RHOXF1 RHPN1 RIMBP3 RIMS4 RNASE3 RND1 RNF112 RNF207 RNF224 RP9 RPL39 RRAGC RSAD1 RSKR RTN1 SAA2 SAA2-SAA4 SAMM50 SAP30 SAXO4 SCN1B SCYGR4 SDHAF4 SDR42E2 SDS SEC31B SECTM1 SEMA7A SERPINB10 SERPINB11 SERPINB13 SERPINB4 SERPINE1 SF3A2 SFTPA1 SFTPA2 SGTA SHISA8 SHOC1 SHOX SHQ1 SIAH1 SIGLEC5 SIK1 SIRPD SIRT7 SLC13A4 SLC18B1 SLC19A2 SLC19A3 SLC22A10 SLC22A4 SLC23A1 SLC23A3 SLC24A5 SLC25A18 SLC25A27 SLC27A2 SLC2A3 SLC34A3 SLC38A11 SLC40A1 SLC44A4 SLC4A11 SLC5A6 SLC7A1 SLC9A3 SLCO2A1 SLCO4A1 SLFNL1 SLURP2 SMAD3 SMARCB1 SMARCC1 SMIM35 SMIM41 SMO SNX18 SNX30 SNX32 SOX10 SPAG17 SPAG5 SPAG8 SPATA2 SPATA31G1 SPATA46 SPDYE2B SPDYE6 SPI1 SPINK4 SPINK7 SPMAP1 SPMIP4 SPOCD1 SPON1 SPPL2B SPRED3 SPRR2D SRCIN1 SRPK3 SRRM4 SRSF12 SRSF4 SSTR2 STK11IP STK36 STOML2 STPG3 STRA6 STRC STRIP2 STX11 STX6 STYK1 SUCNR1 SUDS3 SULT1E1 SURF6 SYNGAP1 TAF7L TAMALIN TAS2R20 TAS2R4 TBC1D3 TBC1D3B TBCE TCEAL6 TCHP TEF TEKT2 TEKT4 TFCP2L1 THBS1 THEM6 THEMIS THOC1 TIMD4 TIMM17A TINCR TLR7 TLR8 TMEM139 TMEM151B TMEM165 TMEM17 TMEM171 TMEM178A TMEM184A TMEM186 TMEM255A TMEM59L TMEM63A TMIGD2 TMPRSS5 TNFRSF13C TNS4 TPX2 TRAF5 TRAT1 TRO TRPV6 TSNAXIP1 TSPAN19 TTC16 TTC21A TTLL9 TUBA3D TUBB3 TUBG1 TUBG2 TXLNB TXN TYROBP UBE2U UBE2Z UBL4A UBQLN4 UBR1 UCKL1 UGT1A1 ULK1 UNC13A UNC5CL URB2 USP9Y UTP25 VEGFC VMP1 VPS26B VSIG8 VSTM2L VWA2 VWA3A VWCE WDR90 WFDC2 XAGE1B XRCC5 YAE1 YTHDC2 ZBED3 ZBTB32 ZC3H15 ZC3H7B ZCWPW2 ZFC3H1 ZFP36 ZMYND19 ZNF215 ZNF230 ZNF322 ZNF335 ZNF430 ZNF473 ZNF474 ZNF485 ZNF592 ZNF683 ZNF695 ZSCAN4 ZSWIM5

Column: 41598_2025_1459_MOESM2_ESM.xlsx-volcano-degs-124; 41598_2025_1459_MOESM2_ESM.xlsx-WGCNA-degs-124
Genes (116): ABCC8 ADAMTS1 ADAMTS4 AGER ANKRD40 ATP6V0A4 BCL2L2-PABPN1 BHLHE41 BHMT2 BUD13 C1QA C2orf66 CAPN5 CCDC152 CCDC6 CD200R1L CD209 CD3E CHRNB3 COL4A1 COL5A3 CPAP CST3 CTR9 CXCL9 CYB5D1 CYP3A4 DDX3Y DEPDC7 DNAAF5 DUX4 DYNLT5 DZIP1L E2F8 EEF2K ENTPD2 EQTN EREG FLACC1 FOXS1 FRMPD2 FSIP1 FUT6 GAN GDPD4 GGTLC1 GIPR GNA14 GOLGA6L7 GPR25 GZMH HELT HLA-G HNRNPUL2 IL11 IL32 INHA IRF4 ITGAV JAG1 KDM5D KHDC4 KIF19 L3MBTL1 LIF LRCH2 LRRC7 MAML2 MAT2A MMP13 MS4A8 MT-ATP6 MT-CYB MT-ND1 MT-ND2 MT-ND6 MT2A MUC5B MYCBPAP NKG7 NSUN7 OLIG1 OTUD3 OXCT1 PADI1 PARP4 PER2 PEX6 POU2AF1 PZP RASA3 RNF207 RNF224 SIK1 SLC22A4 SLC23A1 SLC34A3 SLC7A1 SLC9A3 SMARCB1 SMO SPATA46 SULT1E1 SYNGAP1 TEKT4 THEM6 TMEM17 TSPAN19 TTLL9 TUBG1 VWA2 VWA3A XAGE1B YTHDC2 ZNF474 ZNF683

Column: 41598_2025_1459_MOESM2_ESM.xlsx-WGCNA-midnightblue
Genes (110): ACR ADAMTS2 AKAP7 AMPD2 ANAPC16 ANKRD11 BMP1 BRCC3 BRD4 CACNA1H CCNDBP1 CEACAM19 CEP63 CETN3 CLUH COL5A3 COMMD3 CORO6 CSNK1E CSPG4 DCLK2 DESI1 DLGAP4 ELN FAM219A FBXO8 FGGY GATD1 GDPD1 GIN1 GJC1 GLE1 GOLGA2 GPX3 GRAMD1A GRB10 HELQ HSF1 HUWE1 ILF3 ITGA10 JAM3 KCTD15 LIPT2 LY75 MAD2L1 MAST2 MED30 MKKS MSTO1 MTERF1 NBR1 NFKB2 NIF3L1 NKD2 NOS3 NUP37 OARD1 ORC3 OXNAD1 PDGFRB PDIK1L PHLDB1 PIGP PISD PLEKHG2 PPT2 PTGIR PXN QSOX2 RAB11FIP3 RABGAP1L RAD50 RAD54L2 RALGDS RHBDF1 RPA3 SCAF4 SF1 SFSWAP SH3RF3 SHANK1 SHROOM1 SLC25A18 SMC3 SMIM19 SMIM8 SOX13 STRN4 SUPT3H TAF7 TM9SF2 TMEM218 TMEM255B TMEM44 TMEM59 TNFAIP8 TNS2 TOP2B TRIO TRIP10 TTC5 UBAP2L WDR55 ZC3H18 ZDHHC8 ZNF563 ZNF598 ZNF658 ZNF816

Column: 41598_2025_1459_MOESM2_ESM.xlsx-WGCNA-megenta
Genes (515): ABCC3 ACACB ACOT13 ACYP2 ADAM32 ADCY10 ADHFE1 ADPRM ADSL AGPAT4 AGXT ANAPC10 ANAPC13 AP3S1 AP4S1 APTX ARFGEF2 ARL8A ARLN ARMCX1 ASB18 ASXL1 ATP5F1E ATP5MC3 ATP5MG ATP5MJ ATP5MK ATP5PB ATP5PF ATPAF1 ATRAID AUH B4GALT7 BAHCC1 BEX2 BLMH BOLA2-SMG1P6 BRD1 BTF3 BTNL2 BUB3 C18orf21 C1QBP C1orf21 C1orf54 C3orf80 CAND2 CASP3 CC2D1B CCDC136 CCDC32 CCDC59 CCT5 CCZ1 CD164 CD1B CDC42 CDS2 CELF1 CELF5 CEP15 CERK CFAP68 CGRRF1 CHURC1 CLEC18B CLEC2B CLIC1 CMC2 CMC4 CMIP CNBP CNIH4 CNPY1 COA6 COG2 COMMD6 COPB1 COX16 COX6C COX7A2 COX7B COX7C CPSF6 CRHR2 CRLS1 CSRNP3 CSRP1 CTNS CUL3 CUL7 CWF19L2 CYP46A1 CYP4V2 DBF4B DCP2 DDX1 DEFB124 DEMA1 DHRS12 DHRS3 DIDO1 DKKL1 DNAJB11 DNAJC19 DNTTIP2 DPH2 DUSP12 DUT EEF1A1 EEF1AKMT2 EEF1B2 EID3 EIF2A EIF3E EIF3H EIF3M EIF4B EIF4G2 ELOC EMC3 ENY2 EPHB3 ERI1 ERICH2 ESCO1 EXOSC3 EXOSC9 FAM120AOS FAM170A FAM219B FAM236B FAM90A1 FAU FBRSL1 FBXO45 FIGNL2 FKRP FOXK1 FRAT2 FRMPD1 FSHR FUNDC2 GEMIN2 GEMIN6 GLRX2 GOLGA7B GORASP1 GPBP1 GPN1 GPR26 GPR27 GPSM2 GSDMC GSPT2 GSS GYS2 H4C11 HACL1 HBB HCCS HDDC2 HENMT1 HES7 HHLA1 HINT1 HIP1R HMGB2 HMOX2 HMSD HPGDS HPS4 HPX HSBP1 HSD11B2 HSPA8 HYPK IAH1 IDI1 IKBIP IL2 INPP5E IQGAP1 ITGAE ITGB3BP KANSL1 KBTBD3 KCNT1 KCTD3 KDM4E KGD4 KIAA1143 KIN KLC3 KLHDC3 KLHL18 KLHL3 KRABD3 KYAT3 LAMTOR5 LDHA LIN28B LLPH LOC102724197 LRIF1 LRRC37A2 LRRC37A3 LRRC75B LSM1 LSM12 LSM5 LSS LTAP1 LUC7L3 LY96 LYPLAL1 LYRM1 LYSMD2 LZIC MAD2L1BP MADCAM1 MAGOH MCF2L MCOLN3 MDC1 MED29 MED31 MED4 MED6 MED7 METTL23 METTL5 METTL6 MFF MIX23 MMAA MOB4 MPHOSPH10 MRPL13 MRPL15 MRPL22 MRPL33 MRPL35 MRPL39 MRPL42 MRPL47 MRPS14 MRPS22 MRPS28 MRPS33 MTERF3 MTHFS MTIF3 MTMR1 MTX2 MVD MXI1 MYH7B NAA20 NACA NAP1L1 NDUFA5 NDUFB1 NDUFB6 NDUFS4 NEK9 NFU1 NICN1 NIT2 NKAPL NLRP8 NME1 NME1-NME2 NOM1 NPM1 NPPA NR3C1 NSA2 NSMCE2 NUDT5 NUP155 OCIAD1 OR10AD1 OR11G2 OR1M1 OR2L13 OR4K2 OR52A1 OR52K1 OR6J1 OR7D4 OR8D1 OR8D4 OSTM1 OTUD6A PABPC1 PACSIN3 PAIP1 PARK7 PARVA PBOV1 PDCD2 PDPR PEX3 PFDN4 PGCKA1 PHF14 PIBF1 PIGC PIGF PIK3C3 PKD1 PLA2G4D PLK2 PLRG1 PLXNA2 POLE2 POLR2A POLR3C POT1 PPA2 PPCS PPIA PPM1B PPP2R3C PRORP PRR22 PRSS27 PSMA1 PSMA2 PSMA4 PSMA5 PSMA6 PSMD6 PSPC1 PTCD1 PTPRS PTRH2 RAG2 RALYL RAN RAP1GAP2 RBBP5 RBBP8 RBIS RBM15 RBM34 RBM8A RBMX2 RBX1 REEP6 RFT1 RHEB RNASEH2B RPAP2 RPL10 RPL15 RPL17 RPL21 RPL22 RPL22L1 RPL23 RPL26L1 RPL30 RPL31 RPL34 RPL35A RPL36A RPL37 RPL4 RPL41 RPL6 RPL7 RPL9 RPP25L RPS10 RPS15A RPS20 RPS23 RPS26 RPS27 RPS27A RPS27L RPS29 RPS3 RPS6 RPS6KL1 RPS9 RTRAF RWDD1 SARAF SCO1 SDHB SEC11A SEC22A SELENOK SEM1 SEMA4G SETD1B SFXN3 SH2D6 SH3RF2 SHLD1 SHQ1 SIRT1 SKA2 SKP1 SLBP SLC15A1 SLC25A15 SLC30A5 SLC4A1AP SLC6A9 SLCO1B1 SLIRP SMG5 SMIM20 SMIM26 SMPD4 SNRPB2 SNRPD1 SNRPE SNX14 SNX5 SOHLH2 SON SPDYE2B SPEN SPINDOC SRP14 SRP19 SS18L2 SSR3 ST20-MTHFS STARD9 STX1B SUB1 SUPT4H1 SYNJ2BP-COX16 TAMALIN TAS2R4 TATDN1 TBC1D23 TBC1D3I TBCA TBPL1 TCF7L1 TCFL5 TFB1M THAP11 TIMM8B TMA7 TMCO1 TMEM126A TMEM14B TMEM178A TMEM18 TMEM63A TNPO2 TOMM7 TOR1A TPCN1 TPRKB TPT1 TRAPPC2B TRMO TRNT1 TSACC TSEN15 TSFM TSLIG1 TSNARE1 TTLL2 TULP1 TUT4 TXNDC17 TXNL1 UBA3 UBE2D2 UBE2K UBE2V2 UBL5 UCHL3 UNC50 UQCC4 UQCR11 UQCRB UQCRC2 UQCRH UQCRQ USP1 USP15 USP29 USP40 VCF1 VCL WAPL WASHC3 WDR62 WTAP YIPF4 ZCCHC10 ZCCHC17 ZCRB1 ZFP62 ZIC3 ZNF12 ZNF185 ZNF28 ZNF496 ZNF554 ZNF585A ZNF682 ZNF780A ZNF875

Column: 41598_2025_1459_MOESM2_ESM.xlsx-WGCNA-yellow
Genes (1470): A1BG A2ML1 AAMDC AAMP ABCB10 ABCC1 ABHD10 ABHD14B ABHD17A ABHD18 ABHD2 ABHD4 ABL2 ABRACL ACAP2 ACAT1 ACOT7 ACSF3 ACSM4 ACTG1 ACTR10 ACTR1A ACY1 ADAM9 ADAMTS1 ADCK2 ADCY9 ADD1 ADGRA3 ADIPOR1 ADIRF ADISSP AEN AGTRAP AHNAK AK1 AKAP10 AKAP13 AKAP17A AKR7A2 AKT1S1 ALG3 ALKBH7 AMD1 AMFR AMN1 ANAPC11 ANAPC15 ANGEL1 ANKIB1 ANKRD28 ANKRD40CL ANKS1A ANO3 ANOS1 ANTKMT ANXA1 ANXA2R ANXA5 ANXA6 AP2S1 AP3D1 AP3M2 AP5S1 APBB1 APMAP APOL2 APPL1 ARCN1 ARHGAP1 ARHGAP30 ARHGAP45 ARHGEF18 ARL6IP1 ARL6IP4 ARMC6 ARNT ARPC1B ARPC2 ARSG ASAH2 ASB1 ASB8 ASH1L ATG2B ATL2 ATOH8 ATOX1 ATP13A2 ATP2A3 ATP5F1C ATP5F1D ATP6V0A1 ATP6V0A2 ATP6V0E2 ATP6V1A ATP6V1F ATP6V1H ATRIP AURKAIP1 AUTS2 B3GALNT2 B3GALT4 B4GALT6 BACC1 BAD BATF2 BAX BBC3 BCKDK BCL2L2-PABPN1 BCL6 BCL7C BCL9L BEX3 BHLHE41 BHMT2 BLOC1S3 BLTP2 BMI1 BNIP1 BOD1L1 BOLA2B BORCS5 BORCS6 BORCS8 BRF2 BRMS1L BTAF1 BTBD19 BTBD6 C11orf68 C11orf98 C16orf95 C17orf78 C19orf25 C19orf47 C19orf53 C19orf81 C1orf122 C2orf80 C3 C5orf15 C8orf82 CA12 CA5B CA6 CACNB2 CALM3 CALR CAMKMT CAMLG CANX CAPN7 CAPNS1 CAPZA1 CASP8 CAVIN3 CBLL1 CBX7 CCAR1 CCDC102A CCDC106 CCDC107 CCDC12 CCDC152 CCDC169 CCDC186 CCDC22 CCDC51 CCDC6 CCDC82 CCDC85B CCDC92 CCM2 CCNC CCNE2 CCNG1 CCNT2 CCR10 CD151 CD63 CDC14A CDC42BPB CDC42EP4 CDC42SE1 CDC7 CDH8 CDIP1 CDIPT CDK2AP2 CDKN1B CDO1 CEMP1 CENPI CENPX CEP57L1 CFAP97 CHCHD10 CHCHD2 CHCHD5 CHD4 CHD6 CHI3L2 CHID1 CHLSN CHM CHMP2A CHMP4A CHMP6 CHORDC1 CHRM5 CHRNA7 CHTF8 CHUK CIPC CISD3 CLASP1 CLASP2 CLDN5 CLN3 CLPB CLTB CMTM6 CNNM4 CNOT11 CNOT6L CNPY2 CNPY3 CNST COA8 COL17A1 COL4A2 COL5A3 COMMD4 COMMD7 COMMD8 COMTD1 COP1 COPS7A COQ5 COTL1 COX14 COX19 COX5B COX6B1 COXFA4L2 CPNE2 CRBN CREB3L2 CREBBP CRIP1 CRNKL1 CRYBG3 CSNK2A2 CSNK2B CST3 CTBP1 CTDSP1 CTNNAL1 CTR9 CTTNBP2NL CUTA CUX1 CWC25 CWC27 CYB5D1 CYFIP2 CYGB CYP2U1 CYP3A7 CYP4F2 CYP8B1 CYTH1 CYTH3 CYTH4 DAXX DBNDD1 DBNDD2 DBNL DCAF16 DCAF17 DCAF5 DCBLD2 DCLRE1C DCP1A DCP1B DCTN6 DCUN1D4 DCXR DDAH2 DDI2 DDT DDX19A DDX3X DDX5 DEAF1 DEDD2 DEFB108B DENND6A DEPDC7 DGCR6L DGKE DGUOK DHCR7 DHFR DHODH DHRS4 DHRS4L2 DHRS7B DHTKD1 DHX40 DHX8 DKC1 DLST DMAC1 DNAAF5 DNAJA1 DNAJB2 DNAJC24 DNAJC27 DNAJC30 DNAJC4 DNAJC6 DNAJC8 DNM1L DOCK4 DOHH DOP1A DORIP1 DPH5 DPM2 DPM3 DPP3 DPY19L3 DRAP1 DRP2 DTNBP1 DUS4L DUSP10 DUSP4 DYNLRB1 DYRK4 EBP EBPL ECI1 ECPAS EDC3 EDEM1 EEF1D EEF2K EFCAB13 EFTUD2 EHD2 EIF1B EIF2AK4 EIF4EBP1 EIF6 ELMOD2 ELOB ELOF1 ELP5 EMC2 EMC6 EMC7 EMSY ENO1 ENTPD4 ENTPD5 ENTPD7 ENTREP3 EOLA1 EPHX1 EPM2AIP1 EPN1 ERCC2 ERCC4 ERF ERG28 ERGIC1 ERO1A ERP29 ERRFI1 ESCO1 ESYT2 ETFB ETS2 ETV2 ETV3 ETV7 EVA1B EVC2 EVI5L EXOG EXOSC2 F12 F8A1 FAH FAM151B FAM174C FAM217A FAM3A FAM3C FAM50B FAM91A1 FAR1 FARP1 FARS2 FBXL15 FBXO38 FBXW7 FCGRT FDPS FDX2 FECH FEZ2 FHL3 FIBP FIGN FIS1 FKBP4 FLAD1 FLNA FMC1 FMO2 FMO4 FNTA FOXO1 FOXP1 FOXP4 FPGT-TNNI3K FPR3 FUBP3 FXYD5 FZD2 G2E3 G6PC3 GABARAP GABARAPL2 GABRP GABRR2 GALC GALK1 GALNT7 GART GAS2L1 GATB GATM GBP2 GBP4 GCHFR GCN1 GCNT7 GEMIN4 GEMIN7 GGH GGT5 GIMAP5 GIT1 GLMP GLUD1 GMFB GMIP GMPPA GMPR GNA14 GNB1L GNB2 GNB4 GNLY GNPDA1 GNS GOLGA3 GOLGA6D GOLGA8H GOLGA8Q GOLGA8S GORAB GPALPP1 GPATCH2 GPATCH8 GPHN GPM6B GPR75 GPX4 GRB2 GRHL1 GRN GSN GSR GTF2H2C GTF2H5 GTF2I GTF3C6 GTPBP1 GTPBP6 GUF1 GUK1 GULP1 GYPC H2AJ H2AX H4C16 H4C9 HACD3 HACD4 HAGH HARS1 HAUS6 HBA2 HCFC1R1 HCLS1 HDAC4 HDHD5 HDLBP HEATR3 HECTD2 HELB HEXB HGF HGH1 HIKESHI HIRIP3 HLA-E HM13 HMBS HPF1 HPS6 HSD17B14 HSDL2 HSP90B1 HSPA9 HSPG2 HTRA2 HYAL3 IARS2 IDH2 IDH3A IER5L IFI27 IFI35 IFI6 IGSF22 IGSF8 IKZF4 IL13RA1 IL6R ILRUN IMP3 INAFM2 INO80E INTS12 IPO9 IQCB1 IQCM IREB2 IRF4 ISCA1 ISG15 ISOC2 ISYNA1 ITGA2 ITGA4 ITM2C JAG1 JAK1 JAZF1 JRKL KANSL1 KANSL1L KAT2B KAT6A KATNA1 KATNBL1 KAZALD1 KCNN4 KCTD17 KCTD2 KDM4A KDM4B KEAP1 KHNYN KIAA0753 KLF13 KLF15 KLF6 KLHDC1 KLHDC8B KLHL23 KLHL42 KMT2D KMT5A KMT5B KRABD2 KRABD4 KRIT1 KRTCAP2 KY L3MBTL2 LAGE3 LAMTOR2 LAMTOR4 LAPTM4A LAPTM5 LCN15 LDOC1 LEMD3 LENG1 LENG9 LEPROT LFNG LGALS3BP LGALS8 LIG3 LIMD1 LIPA LIPH LMAN1 LMOD1 LOC102723451 LOC102724023 LONP1 LONP2 LPIN1 LRATD2 LRCH3 LRRC20 LRRC31 LRRC8C LSG1 LSM14B LSM2 LSM4 LTC4S LTN1 LY6E LZTS2 MAD1L1 MAFK MAGEA8 MAGED4B MAGEF1 MAL MAML1 MAN2B1 MAOB MAP2K2 MAP4K3 MAT2A MAZ MBD1 MCMDC2 MCRIP1 MCRIP2 MDM2 MED12 MED13L MED20 MEPCE METAP1 MEX3D MFN1 MFSD2B MGAT5 MGST3 MICOS10 MICOS13 MICU3 MID1 MIER2 MIF MIF4GD MINDY2 MIS18A MKNK2 MKRN2 MLST8 MLYCD MMP24OS MNT MOB2 MOB3A MON1A MON2 MORC4 MPG MPHOSPH6 MPND MPST MRM2 MRPL1 MRPL11 MRPL23 MRPL28 MRPL34 MRPL4 MRPL40 MRPL43 MRPL48 MRPL52 MRPL53 MRPL55 MRPS18C MRPS34 MTCP1 MTFR1 MTHFD1 MTLN MTMR1 MTMR12 MTX1 MVB12A MYL6 MYO1D MYO9A MZT2A MZT2B NAA10 NAA25 NAA38 NADK NADK2 NAF1 NAGK NAIF1 NALCN NAPG NBPF3 NCF4 NCK2 NCR3LG1 NDST2 NDST4 NDUFA11 NDUFA2 NDUFA3 NDUFA7 NDUFB10 NDUFB11 NDUFB3 NDUFB5 NDUFC1 NDUFC2 NDUFS5 NDUFS6 NDUFS7 NEB NECTIN2 NEDD8 NEIL2 NEU3 NEXMIF NFAT5 NFKBIE NFS1 NFX1 NHLRC2 NIBAN1 NICOL1 NIPA1 NKAP NKG7 NOL8 NOL9 NOM1 NOMO2 NOSIP NOTCH1 NOTCH2 NOTCH3 NOX1 NPIPB2 NPLOC4 NQO2 NR1D2 NR1H3 NR2C2 NRBP1 NRM NRSN2 NSDHL NSUN5 NT5C2 NT5C3A NT5C3B NT5DC3 NTPCR NUBP2 NUBPL NUCB1 NUDT1 NUDT12 NUDT16L1 NUDT19 NUDT22 NUFIP2 NUP107 NUP133 NUP35 NUP43 NUP50 NUP54 NUPR1 OAF OAZ3 OGFOD3 OGFR OGFRL1 OPTN OR11A1 OR11G2 OR2AG2 OR2H2 OR2L2 OR2T33 OR6C4 OR7A5 OR8A1 ORMDL3 OS9 OSBP OSBPL2 OSBPL3 OSR1 OST4 OTUB1 OTUD5 OTUD7B OXLD1 OXSR1 P2RX1 P4HB PADI2 PAK4 PALB2 PAOX PARL PAX6 PBLD PCDHGC4 PCDHGC5 PCF11 PCLO PCMT1 PDC PDCD1 PDCD6IP PDE6D PDHA1 PDXK PDZD11 PEF1 PELI1 PEPD PER2 PET100 PEX10 PEX11A PFDN5 PFN1 PGAM1 PGAP6 PGM3 PGM5 PHETA1 PHF8 PHIP PHPT1 PIGH PIGT PIK3R3 PIKFYVE PIN1 PINK1 PINLYP PIP4K2C PIP4P1 PIP5K1A PIR PJA1 PKD1L3 PKN1 PKN2 PLAAT3 PLAAT4 PLBD1 PLEK PLEK2 PLEKHJ1 PLEKHM2 PLP2 PLPBP PMF1 PML PNPO PNPT1 POC1A POGLUT1 POLD1 POLD4 POLR2A POLR2B POLR2J POLR3A POLR3H POLR3K POM121C POP5 POTEI PPA1 PPARGC1A PPDPF PPIE PPIL1 PPIL3 PPM1F PPM1L PPP1CA PPP1R10 PPP1R35 PPP1R7 PPP2R1A PPP3CA PPP4C PPP6R3 PQBP1 PRDM4 PRDX4 PREX1 PRICKLE3 PRKAB2 PRKCSH PRKRA PRMT2 PRR19 PRRC2B PSAP PSMB10 PSMB2 PSMD13 PSMD5 PSMD7 PSME2 PSMG3 PSMG4 PTCD3 PTGES2 PTGFRN PTMS PTP4A3 PTPA PTPN18 PTPN20 PTPN6 PTPRS PTRH1 PVALEF PXDN PYGB PYGO2 QRICH1 QSER1 QSOX1 R3HDM2 RAB22A RAB34 RAB35 RAB3GAP2 RABEP1 RABGGTB RAC2 RAD23A RAD9B RALGAPA1 RALGAPB RANBP10 RANGAP1 RANGRF RAP2A RAPH1 RASA2 RASA3 RASEF RBBP7 RBBP8 RBM12B RBM4 RBM42 RBP5 RCN1 RELCH RETREG2 REX1BD RFWD3 RFXANK RGPD8 RHOBTB3 RIC8B RIOK3 RITA1 RNASEH2C RNASEK RNF10 RNF103 RNF167 RNF187 RNF217 RNF34 RNF40 RNF44 RNF8 RNPEPL1 ROCK2 ROMO1 RPL13A RPL28 RPL36 RPL39 RPL5 RPLP0 RPLP1 RPLP2 RPN1 RPP21 RPP25 RPRD1B RPS10-NUDT3 RPS28 RPS3A RPUSD3 RRP8 RSL24D1 RSPRY1 RSRC2 RTL8A RTN2 RTN4R RUFY2 RUSC1 RWDD2B RXRA RYR3 S100A13 S100A4 S1PR3 SAC3D1 SAMD1 SAMD8 SARNP SART3 SAT2 SCAMP2 SCAND1 SCNM1 SCO2 SCRN1 SDHAF1 SDSL SEC24A SEC24C SECISBP2 SECISBP2L SELENOM SEMA4F SENP5 SENP7 SERF2 SERINC3 SERP1 SERPINF2 SERTAD3 SETD5 SF3A1 SF3B5 SFT2D1 SGTA SH3BP1 SHISA4 SHISA5 SIK2 SIPA1 SIPA1L3 SKAP2 SLC12A2 SLC12A5 SLC20A1 SLC22A15 SLC23A2 SLC25A1 SLC25A12 SLC25A36 SLC25A39 SLC25A40 SLC27A5 SLC2A8 SLC35B2 SLC35F4 SLC35F6 SLC36A1 SLC38A12 SLC38A2 SLC39A4 SLC39A7 SLC44A2 SLC45A1 SLC48A1 SLC60A2 SLC61A1 SLC6A8 SLTM SLX1A SMAD3 SMAGP SMARCC1 SMARCC2 SMC5 SMDT1 SMG1 SMG6 SMIM10L1 SMIM29 SMIM38 SMIM7 SMPD1 SMUG1 SMYD3 SMYD5 SNAPIN SNED1 SNF8 SNIP1 SNRNP25 SNRNP48 SNX11 SNX14 SNX33 SOBP SOCS1 SOD1 SORBS3 SORL1 SOS2 SOX5 SOX6 SPATA46 SPATC1L SPDYE4 SPG21 SPINDOC SPON1 SPRING1 SPRY3 SPTLC3 SRD5A3 SREK1 SRP72 SRPK1 SRRM1 SRRM4 SRSF10 SRSF4 SRSF6 SS18L1 SSB SSH1 SSNA1 STAG1 STAM STAM2 STK11 STK17A STK4 STOML1 STOX2 STRAP STX17 STX8 STXBP4 STYXL1 SUDS3 SULT1E1 SUPT6H SURF1 SUSD6 SUV39H1 SV2A SWI5 SYAP1 SYTL2 TADA2B TADA3 TAF1 TAF10 TAF1B TAF2 TAF9B TAPBP TAS2R19 TAS2R3 TBC1D1 TBCB TBK1 TCEAL8 TCF3 TCTA TDG TENM1 TENT4A TESC TEX10 TEX261 TEX264 TFEB TFPT THAP7 THAP9 THOC7 THOP1 THYN1 TIGD7 TIMCC TIMM10 TIMM13 TIMM17B TIMMDC1 TK2 TLE5 TM4SF20 TMC2 TMCC2 TMED2 TMED3 TMEM102 TMEM109 TMEM132A TMEM134 TMEM141 TMEM161A TMEM161B TMEM165 TMEM179B TMEM182 TMEM205 TMEM222 TMEM223 TMEM238 TMEM53 TMEM9 TMF1 TMOD1 TMUB1 TMX3 TNFAIP1 TNFRSF19 TNFRSF1B TNFSF12-TNFSF13 TOMM6 TOR1B TOR3A TP53 TPGS1 TPP2 TPRA1 TPTEP2-CSNK1E TRAF5 TRAF7 TRAPPC1 TRAPPC2L TRAPPC4 TRAPPC5 TRAPPC6A TRIB1 TRIB2 TRIM26 TRIM56 TRIM65 TRIM68 TRIP4 TRMT13 TRNAU1AP TRNT1 TSLIG3A TSPAN11 TSPAN4 TSPO TSSK3 TST TTBK2 TTC38 TTC9C TTLL7 TTPA TUBE1 TUBG1 TUBGCP4 TULP4 TXNDC11 TXNDC12 TXNDC16 TYW5 U2SURP UBA6 UBC UBE2D4 UBE2G2 UBE2L5 UBE2M UBE2O UBE3C UBFD1 UBL7 UBN1 UBN2 UBQLN4 UBXN1 UBXN6 UGCG UGGT2 ULK2 UNC119 UNC45A UNK UQCC2 UQCC5 USP16 USP24 USP45 USP48 USP5 UTP23 UTP25 VAMP5 VANGL1 VASP VEGFB VKORC1 VMA12 VMP1 VPS13B VPS26C VPS28 VPS36 VPS37B VPS37C VPS37D VPS4B VPS51 VSTM4 VTI1B VWA5B1 WASHC5 WBP11 WBP1L WDFY1 WDR18 WDR25 WDR5 WDR53 WDR70 WDR75 WDR77 WDR82 WDR83OS WIPF2 WNT8B WRNIP1 WWP2 XKR8 XKRX XPC XRCC1 XXYLT1 YDJC YIF1B YIPF1 YPEL2 YPEL3 YTHDC2 ZBED8 ZC3HAV1 ZC3HC1 ZDBF2 ZDHHC16 ZDHHC4 ZDHHC5 ZFP30 ZFYVE16 ZKSCAN8 ZMAT5 ZMYM2 ZNF10 ZNF142 ZNF154 ZNF155 ZNF205 ZNF225 ZNF25 ZNF250 ZNF26 ZNF260 ZNF283 ZNF292 ZNF320 ZNF324B ZNF346 ZNF347 ZNF37A ZNF384 ZNF397 ZNF408 ZNF414 ZNF415 ZNF428 ZNF429 ZNF430 ZNF451 ZNF454 ZNF460 ZNF462 ZNF467 ZNF506 ZNF507 ZNF511 ZNF525 ZNF528 ZNF540 ZNF546 ZNF548 ZNF550 ZNF551 ZNF558 ZNF565 ZNF567 ZNF571 ZNF573 ZNF585B ZNF586 ZNF587 ZNF587B ZNF655 ZNF658 ZNF665 ZNF667 ZNF668 ZNF674 ZNF676 ZNF680 ZNF691 ZNF711 ZNF724 ZNF738 ZNF740 ZNF768 ZNF771 ZNF775 ZNF776 ZNF792 ZNF808 ZNF81 ZNF823 ZNF827 ZNF841 ZNF852 ZNF862 ZNF865 ZNF891 ZSCAN23 ZSCAN31 ZSWIM7 ZZEF1
